Paper: PMC12095150 (part 3 of 3)
Gene lists read by software from the paper's tables and supplementary files (Rummagene). Names were converted to human gene symbols, whatever the organism studied; row order is not kept.

Column: Table3.xlsx-SuppFig_S1b_DEGs-Unnamed_6
Genes (1426): SGSM2 CLEC2B SEMA6B ZNF366 MAML1 ZBED4 ERI1 CD8A SHKBP1 MTMR1 ZMYM6 GPR162 CARD14 LPAR2 TALDO1 CBS NAV1 PER2 MED20 CCL4L2 TBX19 AP5B1 STPG1 WASHC5 EPSTI1 RTL5 BUB3 EIF2AK3 CD22 MED14 CDKL1 DDX60L MACROH2A1 LACC1 PRAM1 EI24 KBTBD11 TNFSF12 TM4SF19 BMERB1 ZNF518B RPS6KA4 PTPRE ITM2A CBR3 TTC5 NPEPPS TIMM50 ZNF830 TRIP12 TRIM14 EIF3A FHDC1 TRIM47 SLC28A2 AQR SKAP2 BOD1 AP3B1 TESMIN TMEM263 SFXN5 RPS6KA5 HELZ2 SLC25A51 KNTC1 SLC12A6 PLPP3 CD2 EAF1 SLCO4C1 DDX18 SGK3 SPHK1 KIF3B MTMR6 ATP23 DENR EIF4G3 NFE2L3 CCS ACTN1 SART3 CDC6 MVB12B MLEC ADGRE5 ZNF516 CRIPT KIF14 RASSF2 SECISBP2L ZNF700 IL27RA USP10 EFCAB14 KLF4 P4HA2 ACVRL1 SSNA1 SEC22B CNOT12 CD14 PRORP SELENOF DLEC1 CCR5 COPS2 RIPK1 LSP1 TP53INP1 ABCC3 UBE2Q2 PLA2G7 KLHL30 TMEM67 APOL1 FIBP SERTAD2 NREP EIF2S2 PYGO2 SUSD6 CYBB CYTH3 TJP2 BMF JRKL APBA3 CCNC ASRGL1 RPL23 CRYZL1 SNURF MELK ARHGAP18 GGPS1 DAZAP2 DMTF1 SPOCK2 IST1 SUCLA2 ZNF254 FARP2 ZBTB24 CD74 CD70 CD4 CLEC12A CD101 N4BP1 NMI TOMM20 TNFRSF6B RUNX1 DGAT1 PDE4DIP OR6N1 TOMM70 AKAP7 LYZ TRANK1 CD6 STARD13 LCMT2 HGS TAOK2 ZEB2 CST6 SMC3 MYCL SLC25A44 UNC119 CD163 RET VNN2 FUBP1 CHST2 LPGAT1 SPCS2 ZNF561 TCEAL1 FAM50A VAPB RASAL1 ANPEP ADK MAPKAPK5 MYLK3 AP4M1 VCF2 SLC16A5 TSPOAP1 NUP155 UBE3B ORMDL3 UBE3C SLC7A6 REC8 ENTPD4 OSBPL2 DHX57 CDC14B PGAP3 H1-10 CD84 CD1C GRHPR EIF3J TMEM250 SNX3 APOBR ZFYVE9 KGD4 NDUFAF2 CCPG1 TM9SF2 ZNF766 SEMA3E THRAP3 CCNF CDC20 ACVR2A SLC45A3 SNAP29 KL NAPSA DDX3Y PICK1 CLINT1 CLSTN3 SEC16B STX11 SPSB3 CD28 EIF4E2 SYNJ2 TGM5 NAPA LPXN TRIP11 TATDN2 DOCK7 TSC22D2 TNFSF10 BAZ1B RNF7 CCND2 SLC33A1 MFHAS1 EEF1E1 ZNF264 DOCK4 DCAF15 ANKRD13A SAMD1 TBC1D31 MFN2 B4GALT5 CPNE1 THEMIS2 CCDC149 DELE1 MSC PTTG1 CD58 CENPL KLF7 ARNT2 TMEM259 FPGT PRPF4 TNFRSF10A VAMP8 HMGN3 IP6K1 YIF1B BMS1 ZNF160 ZFHX2 RTL8C ACAP1 CD38 ZNF772 H4C3 CARMIL3 FEZ2 LRSAM1 PER3 DOK2 USP15 IGSF8 TAF1C NEMF EIF1AY KIAA0753 YARS1 LBX2 SLC25A40 SYS1 HERPUD1 TMEM170B PKD2L1 ASMTL GREB1 PREPL MORF4L2 ADAMTS2 RNASET2 SART1 KIF23 CDC23 PGS1 SETDB1 WASL HERC2 COX5A CD19 TNFRSF10B ZFAND4 UBE2L6 MRC2 GTPBP1 AMMECR1 RAB3D WDR1 MVP FAAH GIT2 GFM1 IL18BP MTMR2 STARD8 NCOR1 SFXN1 PUM3 TBPL1 TNFRSF14 TMEM88 LITAF WDR20 CDS2 PPP1R3F RB1CC1 HELZ TSR2 CD79B CD81 SPATA2 CALML4 PROC GGACT CLEC10A SKIC3 RIOK3 NUMBL ORMDL1 CEP95 RAB28 SRSF11 RCBTB2 DEPDC7 EIF2B2 TRIM41 EDF1 DNAJC5B CCDC144A HNRNPDL SLC5A6 EIF2B4 PTGIR SEC16A MAGI2 ENTPD6 DPH7 GPAA1 ATPAF2 HIP1R MTMR4 ASAP2 THOC5 WASF1 NPIPA1 ACYP2 USP3 KLF1 TNFSF18 MTSS2 PTDSS1 SIGLEC12 AP1G2 CBFA2T2 YTHDC1 RNGTT FRY STOML1 LIMD1 PEX16 GTF3C3 CDC123 DIXDC1 HPS4 ATP5IF1 PRC1 DYRK1B TMSB10 SLC7A7 SLC16A6 DNAJC14 PDLIM7 RCE1 NEURL1 KBTBD6 SCARB1 SYNGR2 ULK2 BANF1 HDAC4 PIR ZNF623 AHRR BUD31 JAKMIP2 UTP14C COQ10A PLOD3 PPP1R26 FMNL3 ARHGEF6 PSMF1 C2CD2L LIN52 SLAMF9 ATP6V1G1 NMB LMF2 B4GALT4 KLHL21 SH3BP5 EFCAB11 ATP6V0D1 ZSCAN12 RABGAP1L CHURC1 SGMS2 NOLC1 ZNF502 ACVR2B TBL1X CD72 IL36R JADE3 PAPSS2 REPS2 RDH16 SH3PXD2A TBCK UBE2M PSTPIP1 PRDX6 AIMP1 TNFRSF8 FIG4 GSTO1 MTA2 RASGRF1 FAM131B OLFM1 CCNG2 SMG7 G6PC3 DDX46 MAP7 GMPS RNF144A ZMYM4 GPR68 OTOA TIFAB FBXO44 TRIP4 SLC25A46 TNFRSF10D ST18 JPT2 GAPT SYNGAP1 UBE4A PCED1B SCRN2 OXSR1 P2RY11 CD53 SNX29 ZNF235 CASP8AP2 ZNF804A DCANP1 SGPL1 MARCHF9 ZNF461 ARHGAP32 MAP3K14 ATG13 NAF1 RASAL2 FAM110B ARHGAP11A SOCS5 HDAC9 BTRC ALDH1A2 VPS9D1 B3GNT7 DEGS1 ZNF711 DDX28 CIRSR CIAO1 KIAA0513 PNPT1 TJAP1 KAT2B HS3ST3B1 B3GALNT1 HACD1 LY86 RRP1 SLC37A2 RUBCN MGAM GSDME TAF1A TGS1 TOX LIN7A STX10 PIK3R5 DPEP2 TPGS1 MAPKAPK2 MADD GCC2 SLC46A2 BTF3L4 VAPA KIAA0930 CLEC6A CYTH2 CLOCK WTAP CCNH PIGS FADS2 TSC22D1 SNX17 CAMK1 HS3ST2 LENG9 PPP1R3E NFXL1 EFTUD2 EFCAB12 RBM18 PAPLN TMEM123 JOSD1 TECR ZNF468 COX7A2L SAPCD2 MPDU1 BBIP1 CCNT1 BCLAF1 DENND4B MGST1 MMGT1 ARHGAP12 RALGPS1 HOMER3 CES1 MINPP1 SLC38A6 FCGBP CREB5 MCM3AP UAP1L1 WDR46 ABCC10 S1PR4 ZNF622 LONRF1 DGCR2 AIFM1 TMEM11 CD164 PIGM API5 PPIP5K1 TXNL1 TADA2B RIMS3 CD1D IFT140 CEP104 CDC25B PABPC4 PEA15 HDAC3 FAM53B NXPE3 CD36 MPZL1 SELENOI ACVR1B SOCS3 MYADM AGPS L3MBTL4 GTF3C5 LMTK1 ARRDC1 PAXBP1 ZNF646 SLC23A2 ADAM15 PPP6R2 PAN2 ZNF300 MED17 NCF2 URB2 CACNA2D4 CHRFAM7A GBF1 HELB CEP170 KYNU NFS1 NAV2 PSMG1 MYOM1 CUL7 KMT2B SYNJ1 CCNE1 CDK13 USP6NL TDP2 KIAA0586 SAFB2 RBX1 TMEM203 PTCH2 MAP4K4 SIGLEC10 PID1 BCL7B KRIT1 NUMB ZNF551 TELO2 KIAA2013 PEX11G SGTB FASTKD4 THOC1 PMPCB FDXACB1 ZNF697 R3HDM4 MBD2 LMLN SLC16A3 ZNF682 EIF3B RUNX3 LMBRD2 RRP36 TRAM2 ATP6V0D2 SSH2 BICDL1 GALNT4 CD44 MRPL33 ZBTB39 GLIPR1 ACVR1 ACTL6A RECQL5 SUCLG2 FCN1 USP13 COL23A1 AKR1C3 TMEM138 LMO4 MTMR3 ZNF799 SERINC5 TCAF1 ALKBH1 HLA-DRB3 OASL ABCG2 ASGR1 IFI30 SDC3 MED13 PITPNM1 KIAA0319 ABCG1 ADAMDEC1 FEZ1 LAMTOR3 GORAB CYB561A3 ALKBH8 CFLAR ZNF518A LRRFIP2 CYP1B1 EBAG9 ZW10 TRIM66 MED12 PJA2 TRIM4 NAT1 TBKBP1 PHACTR2 BAG4 ZNF439 MAGED1 VPS4B SLC4A8 PLPP1 CLDN23 CRADD CBFA2T3 CD5 BABAM2 TAX1BP1 MICAL2 RAB29 DYNLL1 CD247 GOLGA5 ZBTB40 C2CD5 BLZF1 RPL14 LRIG2 ARMC6 PRSS21 SYAP1 MED23 ZNF251 GARRE1 RTCA PDCD5 KCNA3 HAUS8 SNAP23 XYLB B4GALT2 NHERF1 ZBTB22 SLITRK4 USP34 PXYLP1 DLG5 CCDC126 EXOG CDC42 KCNAB3 DNAJC6 B3GALT4 PNMA1 CEP295 SPINK1 CDK10 ZNF616 CCDC97 NPFF MARF1 NBPF19 ATP6V1F SEC24C CD86 HRK GADD45GIP1 LRRFIP1 HERC3 CASK ASIC3 TIMELESS SYTL3 SLC7A11 PEX11A CHMP7 CD40 SPECC1 SLC25A27 NHSL2 PLAA RNF185 ADAM9 LRRCC1 PDIA4 AIP LILRA2 RAB7B RPH3AL ZNF276 MRRF LDB1 CD180 ROCK2 MRFAP1 AP1M1 USO1 MVB12A F2RL3 FBP1 PAPSS1 KIAA0040 CEACAM21 MAPK8IP1 MCFD2 MAP10 S1PR2 TECPR2 STRADA DMAC1 CD37 CD68 LATS1 GTPBP10 CSTB MTFR1 EIF4A3 SOCS6 HNRNPLL CD1A TNKS CCNB3 JRK ATP6V0E1 ORAI3 XCR1 EMC2 ATP6V1E2 GGH ZC3HAV1L PIGL RUNX2 LGALS3 DHRS3 AREL1 MOB1B SLC39A13 COPB2 DCAF5 DERL3 TMEM52B MTG1 CD302 COG1 HOMER2 SCARB2 SPAG7 HS2ST1 IMP4 PTGER2 EIF2B3 EEPD1 TP53I3 TRIM24 MAFB SCAMP1 MDC1 CD80 NOL3 RSPRY1 SLK SLC16A7 ARHGEF10 B4GALT6 IQGAP1 TIFA PPM1F TXNRD1 EIF3C SP140L MED7 TRIP10 KMO TOP3B CD48 RIPK2 NAPG URI1 HTR3B GMFG ARHGEF17 LYRM7 TNFSF15 CCDC32 PSTPIP2 CTNNAL1 SV2B TNFSF13 CCR1 ARMCX2 JMJD7-PLA2G4B CD151 SLC60A2 TMEM41A TNFRSF10C UBXN11 KLHL6 SRGAP3 SPAG9 SUPT7L CCRL2 STX8 SMDT1 IFT20 CDC34 ITGB1BP1 SEC22C SRXN1 C5AR2 CLEC5A ZNF30 FCHSD2 SNRNP40 TRAF4 ZBTB6 SNAI3 ZFYVE16 PPP4R1 CYTH1 CD1E BCL11A METTL18 CATSPER1 LONP1 ZBED1 ZMYM5 KIAA1671 CDC42BPB DTX4 NEK9 FCMR MTRFR CCNA1 ZC3H12C VAMP4 ZNF598 MIDEAS NCOA1 SPTLC2 CFAP119 NHERF2 AP3D1 CTR9 MARCO H2AZ2 MBD4 DYNC2I2 NUP93 RUVBL1 ARHGAP25 IPO13 CCDC34 USP14 TTI1 CBL LZTS3 B4GALT3 RAB11B TNFSF14 VPS26A TAF1B SLC22A16 TIMM29 GDF15 NAE1 KNSTRN MED27 EIF3G CDA STK17B TNFSF9 NEU3 CTIF PEX11B TRERF1 PDLIM1 NCAPD2 ENTPD1 NAPRT RRP9 DHX38 ZNF585B CBFB THAP3 SLFN11 CEP41 LRRC14 CD52 ISG15 PRPF18 UNK DDX21 PRP4K OLFM2 DCHS1 GSR PTER CCNG1 KLC4 DHRS9 TMEM94 NKD1 H6PD CCR2 ITPRIP HS6ST1 CCNK MATR3 KHSRP RIN1 ARHGEF7 ASGR2 DCAF1 ADCK2 UBAP2L ENTPD5 STX16 CD3E TCEAL8 RSAD2 UBA3 KIAA0232 CD47 REEP6 IL18R1 MCU STON2 GINS1 TEX30 FGD3 TBC1D5 ATG5 ACYP1 RCCD1 ACBD5 OXNAD1 XYLT1 RFXANK TP53I13 ANGEL2 RAB9A SETD1A MED30 UBTD2 USP8 CES2 CCP110 CCNT2 CCND3 SNX4 RLIG1 URB1 CD3D PUM1 TNFRSF25 MAP3K6 GOSR1 CD79A TGFBRAP1 SYNGR1 CD83 RAB11FIP3 CDYL PLA2G4C ACP5 MSANTD3 FCHSD1 NBPF10 CCDC120 TESPA1 CHRD CCNB2 RAB33A TSPYL5 CKAP5 ARHGEF11 BTBD6 AP5Z1 TRMT10A OTULIN CNOT9 LGALS2 TIGD7 ATP5MJ SCAF11 ZRANB2 NR1D2 CERS5 STK17A CD59 MTSS1 CREG1 TBC1D2 LRRC37A LRBA CNR2 TNFSF8 ZPR1 BTAF1 PIP4P1 GPR35 CTU1 SLC25A12 BECN1 PIAS1 TANC1 DHX34 CCNB1 DYRK4 SETDB2 NRP2 TRADD ZNF625 DTD1 SERPINH1 QKI TMEM59 MBTPS1 PGD NLRP12 MTDH TOX4 KYAT1 CGGBP1 SCO2 POLR1C PRKRA CYTIP ELMO1 CDC27 MED24 MACIR RECQL4 ZCRB1 CIPC BCL10 BAG5 CDC16 DAGLA RHOBTB1 EIF5B CD1B EIF3F ZNHIT3 CD3G RABEP1 SEPTIN7 KIF20B RPS19BP1 ZNF628 CPNE3 RGP1 USP6 MAP3K13 ST3GAL5 RBM19 HBA2 ITM2B EED ASH2L PCSK7 MTA1 LAPTM4A AKR7A2 ZC3H11A DPM2 STBD1 CBLB ADORA2B CEP57 DZIP3 KEAP1 FAM193A TM9SF4 MS4A1 ZNF432 DISP2 XTBD1 ATG12 CCT6A KIFC2 ZMYM3 SLC26A11 HERC1 CDK11B MED26 SOX13 CTSF ZSWIM1 VAMP3 SLC25A14 SRSF9 ARHGEF1 DPM1 EDEM1 RNF14 EOLA1 RNF8 COG7 CYP27A1 BZW1 EIF3I TNFRSF11A CDK5R1 SUCLG1 EIF2B5 PTBP3 CABLES1 NUP153 CCNA2 SPATA12 PRMT9 RPS6KA2 CDC5L SQSTM1 BLTP2 DCLRE1A GPRASP1 IER3 CEP135 RNF40 DDX23 CD63 ESPL1 DOP1B DPH6 SNX21 CCNQ HS3ST1 IER2 ADGRD1 INPP4B ZNF765 PMFBP1 AP1S2 LTA4H ZNF101 SEC11C XPR1 EIF4EBP3 SCARF1 CTDP1 RAPGEF2 CHD1L MTRF1 ZNF845 EIF3D ARHGAP11B TLK1 RAB42 N4BP2L1 ANGPTL6 TTYH2 ZBTB5 MCEMP1 SESTD1 MAPK1IP1L TMEM129 ANKRD44 CELSR1 GOSR2 MARS2 FPR3 ZNF670 NOP14 P2RY2 RUSC2 VNN1 NR1D1 IFT70A ZNF764 TMEM116 ADAM19 IKBKE GAB2 SLC12A8 LPAR1 NCAM1 ANKRD40 ACTR8 ARHGEF2 RIPOR2 IQCB1 RBM8A FAAP24 MRPL19 MKNK1 PPT2 SCRN1 MYO18A BCL7C CD9 HOMER1 LPIN2 SLC4A7 SHF RBM39 ZNF592 CHST10 KSR1 FADD PIEZO1 RAB36 NMT2 NCOR2 PHF14 EPM2AIP1 DEPDC5 FNIP1 CALHM2 TMEM183A PRPF3 FAM114A1 EPHB2 PDXK GCNA IQSEC1 DPP9 COX19 ZNF169 ARRDC4 BAG2 HYAL2 GPR55 ZNF486 G3BP2 ECE2 IRS2 CBR1 FAM20B ALDH4A1 WHR1 SLX9 SCIN VGLL4 PLEKHM1 CEP350 MED21 SAP30 CLDN12 PPIG INTS4 RHOT2 TTLL4 IL32 FOLR3 EIF3H CDC14A MIDN ZBTB47 HCAR3 TGFBR1 TRIP13 FUBP3 KDM4A POM121 NUP58 PIAS2 RCSD1 RFT1 MGME1 RAB11A STK16 MGLL CNOT8 ACY1 ZFAND2A DNAJA3 CROCC GTF3C4 GPNMB SLC24A1 BAG3 DEDD SLC16A4 CD33 FUCA1 P2RX1 TMEM63A CD69 TP53I11 BHLHE40 PIGQ MAD2L1BP FXR2 RNF10 KCNK6 NRP1 SFI1 RNMT ATG16L2 PSMD6 GTF2IRD1 SEC24D TBC1D4 ATP5MF SIGLEC5 UBE3D PIGB
